Source: Rummagene, which extracts columns of genes from supplementary tables. Genes are given as human symbols even where the study used another organism, and not in the table's order.

Genes (8): APOC4, APOL3, APOL4, CD36, GCKR, GPD1, LPL, SCARB1
Column: fgene-14-1114774.nxml--Gene
Caption: each. SNV rs328 was reported as benign in other Latin American studies and ClinVar (**Table 6**)  Variants previously reported in genes involved in lipid metabolism from Costa Rica and Latin America. CR-WGS: Costa Rican genomes evaluated in this study, ALL: all Subjects from 1KGP phase 3, EAS: East Asia, EUR: Europe, AFR: Africa, AMR: Latin America. * Significantly different allelic frequency (p < 0.05) compared to CR-WGS. ** Found in one individualCR-WGSALLABCA1ABCG8CELSR2LPL

Genes (16): ABCA1, ABCG8, APOA5, APOE, APOH, APOL1, CD36, CELSR2, CREB3L3, GCKR, LCAT, LDLR, LIPE, LPL, PPARA, SCARB1
Column: fgene-14-1114774.nxml--Unnamed_0

Paper: PMC10098023
